Paper: PMC11134891
Gene lists read by software from the paper's tables and supplementary files (Rummagene). Names were converted to human gene symbols, whatever the organism studied; row order is not kept.

Column: mmc1.pdf-0-Unnamed_0
Genes (12): CD226, CD276, CD40LG, ICOSLG, IDO1, NT5E, PVR, TNFRSF4, TNFRSF8, TNFSF13B, VSIR, VTCN1

Column: mmc1.pdf-3-Unnamed_0
Genes (5): CD163, CD40LG, IL6, PVR, TNFRSF8

Column: mmc1.pdf-4-IFABP
Genes (7): HAVCR2, ICOSLG, IDO1, LBP, NT5E, TNFRSF4, TNFSF13B

Column: mmc1.pdf-5-VISTA
Genes (11): BTLA, CD274, CD28, CD40, CD80, CD86, CTLA4, ICOS, TNFRSF18, TNFSF18, VTCN1
